Paper: PMC11849141
Source: Rummagene, which extracts columns of genes from supplementary tables. Genes are given as human symbols even where the study used another organism, and not in the table's order.

Column: v1.xml-Table_2-Gene
Genes (9): ABCC4, BCAS1, CHST15, GUCY1A1, KLHL3, NAMPT, NOTCH3, OVOL2, TNFAIP2

Column: v1.xml-Table_3-Gene
Genes (26): ADAM8, AIF1L, ANOS1, ATP8A1, CELSR1, EEPD1, EPDR1, EPHX2, FZD4, GBP4, GFRA1, GRHL2, HEY1, IGSF9B, IL20RA, IRF5, KANK1, KIAA0040, LYPD3, MGAT4A, NEBL, PREX1, RSPH1, SBK1, SCAMP5, SHISA3

Column: v1.xml-Table_4-Gene
Genes (43): ANGPT2, BCAT1, CALCRL, CAMK2D, CASP7, COL4A2, COL5A1, COL5A3, CXCL12, DAB2, ESPNL, FBLN1, GCNT1, GPNMB, IL20RB, JAKMIP3, KLF6, LSAMP, MITF, MTRR, MVP, PCGF5, PDLIM2, PHF11, PIK3R1, PRUNE2, PVR, RHOBTB3, SH3PXD2B, SLC35B4, SPTBN1, SULF1, SYDE1, SYNPO2, TEK, TIMP3, TRIOBP, TSPAN11, XPR1, ZNF268, ZNF518A, ZNF572, ZSCAN20
